Paper: PMC9561678 (part 1 of 2)
Source: Rummagene, which extracts columns of genes from supplementary tables. Genes are given as human symbols even where the study used another organism, and not in the table's order.

Column: 41419_2022_5315_MOESM4_ESM.xlsx-Sheet1-NC_vs_c-Mpl-p
Caption: Supplementary Table S7
Genes (680): CYRIA, ZNF33B, MIB1, ATG2B, JAG1, CEP83, IFIH1, IGSF9, FLT3LG, PRNP, PHF23, MYC, ERI1, NYAP1, ZNF589, LAT2, RGS2, SHOX2, DNAAF9, TESPA1, ABHD10, DPYSL2, PFN2, TRIM23, USP38, FDX2, SLAMF7, KLF10, CEP350, TPSD1, DHCR24, CST7, CILP, STAB1, RND3, CYP4V2, C3AR1, GPC4, NUTF2, ZNF562, PPAN, CARF, PANX2, ANKRD9, KBTBD8, DAZAP2, NR4A1, SCO2, CD24, SLF2, SCN9A, GDF15, SVOPL, MOB3C, MASTL, ESRP1, ALDH1A2, MIIP, PCSK9, ZNF460, ZNF85, GLUL, CTSG, SYN1, HID1, PPIL6, PAWR, SPRR2A, TTPAL, BTG2, TUSC3, LGALS1, WNT11, ZNF12, ALPK3, PFKFB2, ARF4, ST6GALNAC6, ACKR1, ROPN1L, NAA80, CD69, CCSER1, RUMY3, GMEB2, ADCYAP1, GAN, PRR9, EPB41L5, SSBP2, BEX2, ADGRB2, SOAT1, CRB2, SAMD9L, TRIM59, LARP6, SPATA13, SLAMF9, CXCL3, ATP10D, RNF150, PTPRJ, C5AR1, ZNF778, SRPX, SYT11, TXNRD1, THBS1, LETM2, VPS37A, TRIM67, SRGAP2C, CPEB4, CD38, NEURL2, HCST, ZNF699, UNC5B, SIGLEC6, FOXC1, CASS4, CYP26B1, PLVAP, HIF1A, TPSAB1, IL10RA, FCGR2B, ZC3H12C, ZNF678, KCNJ12, ZFP1, GPR35, MAGED4B, SLC16A3, CLCN5, TRHDE, MAIP1, GPR180, ABHD14A-ACY1, ZNF649, SOCS3, AMIGO2, SAMD9, GPCPD1, TMT1A, TMEM273, CALM3, FBN1, SHPRH, ZNF765, ZC3H11A, PBX4, NPHP3, WWC2, RBMY1B, CHD9, ZNF155, FST, PLEKHG1, TVP23C-CDRT4, MAP3K13, FERMT2, TMEM233, OLFML2B, ZNF253, SORL1, MANSC1, PMS1, CHIC1, PGAP1, LST1, SGK3, BLTP1, TGIF2, CRISPLD1, DENND6B, PTGER4, CYP2E1, SPNS2, AK8, COXFA4L2, LEPROT, ZNF74, TNS4, MAP1B, MYO1B, SSC4D, SOX4, ADPRH, C6orf89, AGFG2, RFX7, SACK1F, ZNF439, CACFD1, ARRDC3, IGFL2, ZMAT3, IFITM1, GALNT12, MAL, BAIAP3, TNFRSF1B, KLHL3, BIN1, ATP2A3, TPD52L1, PAPPA2, FOSL2, B4GALT4, ZNG1F, ACSL3, DDIAS, CLDND1, PMP22, MAPK11, PCGF2, CRCP, MIEF2, LYRM4, GZMA, NPIPB5, ARHGAP9, PIK3C2B, PLCB1, AQP10, HBB, TPSG1, BBS9, EMILIN1, MINAR1, RGS18, PTAR1, SMPD1, RPL17-C18orf32, CD300A, PEX2, GRAP, GOLGA8A, JRK, AIF1L, NALF2, GAS2L3, ZNF467, GGACT, HINT3, JPH1, HOXA1, TRAF3IP3, B4GALT6, PRR13, LRATD1, NEIL2, SLC39A14, RHOBTB3, ZNF724, CEBPA, EGFL8, HAVCR2, SYNE3, THBD, MOGS, CDH11, SRGAP3, KLHL2, AGPAT4, FGF13, CSPG5, OLIG2, ZNF304, RNASE1, TSPAN18, CARD16, NMU, SLC25A16, LIPT1, SKAP2, PTPN12, GPER1, GJA4, MINDY4, HPGDS, TREML2, NOL3, GIPC3, COL23A1, VPS13D, FERMT1, PDLIM2, GP6, PKN2, THTPA, ZDBF2, SAXO6, CMTM7, PGLYRP4, ZNF286A, FBLL1, ZSWIM5, SERPINE1, NANOS1, ALS2CL, PHLDA2, ZNF804A, NEDD4L, RNF4, ZNF432, DNAJB4, CLGN, CDC37L1, ADAMTS14, ATAD3C, WDR20, NETO2, LASP1, GARIN5A, KIF5C, IQSEC3, TPSB2, GCSAML, HAUS2, CDC42BPA, ALAD, VSIR, SOX13, AQP1, RPL36A-HNRNPH2, FAM178B, ANKRD13A, ADD3, MS4A3, APOL1, PAQR3, DDN, OSGIN1, GCH1, PLA2G4B, ASPH, ALCAM, ISM1, TRAF3, FZD6, ZNF273, IFNAR2-IL10RB, TMTC2, RGMB, SPAG16, PCDHB2, NBPF11, VWCE, ANGPT2, MAOB, RHOH, PODNL1, GALNT10, ARHGEF17, KIFC3, CENPX, GALM, PIK3R6, SOCS1, ST8SIA5, STC1, PTGES3L-AARSD1, FOS, ZNF707, VEGFC, COBLL1, LINGO2, KCTD21, GAGE12C, IL33R, ITGB3, ABCG1, SEZ6L2, DRC7, EPB41L4A, TBXA2R, AMHR2, FZD7, SESN3, ZNF133, MCM8, CD3D, ISY1-RAB43, ZNF468, GBP1, TP53INP1, CYYR1, WDR6, IL2RA, SNURF, TTC13, CKM, POLN, KCNE3, CAVIN2, PPP1R12B, ATP9A, KLF4, SHISA5, TTPA, UNC13A, HOXB9, EMP3, HOXB13, SOX6, CCL23, RANBP6, GP1BB, MTM1, USHBP1, LPL, CA4, FAT1, ACSBG1, LIF, FPR3, INKA1, GDPD1, F2R, AQP3, ZNF57, FREM1, HNRNPH2, ESPNL, ADGRG5, ANGPTL6, PPP1R14C, SCAND3, NRSN2, RAVER1, POC5, BCR, VEPH1, PI4K2B, CYP4F22, DUSP6, MAFG, ADAMTSL4, ADAM22, SMC4, TEN1, TRDN, CYP3A5, RNF43, SBF2, ARMC7, SERPINF1, FCGR2A, MAFF, CENPI, EFNB3, NFAT5, WDR5B, TMEM106B, DDHD1, KIAA0040, MDGA1, CYP26A1, ZBED6, ACHE, KLHL15, ACTC1, DNAAF19, GABRA2, ARAP3, SNAPC1, NREP, CLOCK, TEX15, SLC45A3, ETV1, OSM, ZNF493, TOR3A, KIT, PTP4A3, CPD, DHRS3, ANPEP, PLEC, INO80D, TNFAIP2, RAMACL, RAD50, IL13RA1, CACNA2D4, SPATA2, PLOD2, ACBD7, FCER1G, ABCA1, OPN3, LIMS4, APOL4, ZBTB1, OLFM1, PRG2, ISG20, TDO2, SCD, GPRC5C, PLAAT3, SYNJ1, MGST2, PLXNA4, IL6ST, IL4R, RNASET2, SPTB, WWC3, HAUS3, ARHGAP11A, SLC4A7, PPP1R16B, IL6, KNL1, APPBP2, COLQ, MIER3, SCAMP5, NUDT16L1, GPM6B, ELF3, CTSW, IRF6, UPK3BL1, PLCL2, SH3RF1, MDM2, ENPP3, CSPG4, BIRC5, DCHS1, JMJD7-PLA2G4B, IRF5, ADORA2A, SYTL3, ALDH3B1, PRMT2IP, LGALS12, FBXW7, IKZF2, TSN, HOOK1, SLC16A9, PHYHIP, ARHGAP5, SLC25A42, ZNF177, CASTOR2, LRRC37B, CPA3, RNF121, MAN1A1, TIMM8B, CIPC, EIF2AK3, SPNS3, ZBTB44, ENDOD1, SHLD3, PKP2, ARMH1, SIK1, KLHL24, DENND4C, TNRC6C, ANO7, SERPINB8, ZNF254, GDF1, RBMY1J, CHST14, CADPS2, RAB44, MBNL3, CANT1, ANKRD23, ZNF322, CRACD, GAPT, LPXN, FCER1A, ESYT1, NKG7, SCAI, JUN, NUDT4, MCC, SACK1A, SLC2A6, NBPF6, IPMK, HELB, DTX3, FAM222A, RNF182, ZNF594, GJB5, IL1RAP, RBMY1D, ZNF652, NSRP1, CDH23, SMAP2, NHLH1, KBTBD6, NPB, KCTD10, PIGA, RHNO1, EDDM13, CHD5, PCDH10, TSPAN17, SCUBE1, STRADB, AIF1, COTL1, CCR4, P2RX1, TUBA8, HNRNPLL, KRABD5, MITD1, ITGAL, CCNT2, PCDHGA11, CLEC2D, OASL, KBTBD7, CDKL1, NPTX1, TSPY8, PYGO1, PLAAT4, EDEM3, SLC7A8, RAP1B, TAF5L, MPZL3, EPHB1, SEPSECS, ZNF182, SLC33A1, ARHGAP25, SRGAP2B, SLC37A1, ADRA2A, NPIPB4, EVA1B, MID1, ZNF704, SIX1, GABPA, TMEM200A, S100P, RAG2, RAB11FIP2, SPOPL, IL21R, SLC22A4, PKDREJ, TMED1, TMEM51, DDA1, VWA5A, RPGRIP1L, ZNRF1, ALDH7A1, NGFR, FAM135A, MCAM, CAMSAP2, GALNT13, ETV4, CD80

Column: 41419_2022_5315_MOESM4_ESM.xlsx-Sheet1-Unnamed_1
Caption: Supplementary Table S7
Genes (683): TMEM233, ISG20, MINDY4, GP6, NANOS1, GRAP, CXCL3, PLCL2, RND3, TSPAN17, EMP3, ESYT1, SPATA2, ZNF724, ZNF804A, SLC4A7, NBPF6, ARMH1, OLIG2, GAPT, ZDBF2, ARF4, FAT1, JPH1, C3AR1, MIB1, CYP26A1, VEPH1, ZNF177, KBTBD8, HNRNPLL, MASTL, SRGAP2B, FZD6, SPOPL, DTX3, NHLH1, NETO2, CRB2, NBPF11, IL21R, TAF5L, TREML2, JRK, ESRP1, IL1RAP, EPHB1, SHISA5, POC5, ACSBG1, THTPA, MOB3C, TBCE, NOL3, SRGAP2C, ERI1, TRAF3IP3, AQP3, DHRS3, NEURL2, SLC39A14, VWCE, RNF43, TGIF2, CEBPA, PANX2, AMHR2, WDR20, MANSC1, ZNG1F, RAP1B, KRABD5, TMTC2, TSN, IPMK, MYO1B, ANKRD13A, ZC3H12C, DNAAF9, JAG1, GGACT, PHF23, FCER1A, SLAMF7, ANO7, AIF1, CCR4, CHD5, MAOB, FCGR2A, EGFL8, KLHL2, TEX15, CYYR1, CPD, SEZ6L2, GDF15, TBXA2R, ZC3H11A, ZNF74, NUDT16L1, CAVIN2, CLOCK, STC1, ARHGAP11A, SYT11, COBLL1, GALNT10, TP53INP1, PMS1, ZNF439, AQP1, ADD3, SLC22A4, CYRIA, COL23A1, DNAJB4, FOSL2, ENPP3, NKG7, SYN1, SNAPC1, TPSD1, MAFG, RFX7, SBF2, CYP4F22, MID1, ZNF778, KIAA0040, HOXB13, PYGO1, DRC7, CRACD, MBNL3, CD38, ETV4, MDM2, NALF2, SGK3, UNC13A, RBMY1D, TNFAIP2, PODNL1, RBMY1J, DDN, EMILIN1, AQP10, NPHP3, CDH11, COLQ, AGFG2, ZBED6, TMEM200A, SRPX, CEP350, HAVCR2, GP1BB, SLC37A1, EPB41L5, SHLD3, RUMY3, CD80, VPS37A, MIIP, NRSN2, ZNF182, TSPY8, SAMD9, SACK1F, ST8SIA5, NUTF2, SAXO6, ZNF649, IKZF2, IGSF9, GALM, CIPC, ADAMTS14, CYP2E1, KCNE3, RHOH, ASPH, IL4R, CDKL1, ZNF85, LIPT1, KLHL15, SMC4, MGST2, SCAND3, MITD1, CILP, LINGO2, SPTB, CASTOR2, CARF, ATAD3C, SMAP2, MPZL3, RAB11FIP2, HNRNPH2, MAP1B, GZMA, TNFRSF1B, VEGFC, PCDHGA11, NPIPB5, ZNF432, ALDH3B1, TMEM273, KLF4, PRR9, GLUL, SESN3, SLC16A9, KLHL24, CTSG, ATG2B, ACKR1, PTGES3L-AARSD1, ZBTB44, GPM6B, PAPPA2, MAIP1, IRF6, PCSK9, PLXNA4, LASP1, TNRC6C, PKP2, ARHGAP9, DAZAP2, MAL, TPSB2, INKA1, FOXC1, MINAR1, PTAR1, NPIPB4, ZNF286A, PPP1R16B, SPAG16, STRADB, SLC25A42, PTGER4, TESPA1, S100P, PLVAP, SYTL3, DPYSL2, CACNA2D4, ALPK3, TPSAB1, ESPNL, B4GALT4, SOX4, TIMM8B, ZNF254, EIF2AK3, PTPRJ, MICOS10-NBL1, TXNRD1, BBS9, GMEB2, ATP2A3, MOGS, CST7, CHD9, MCAM, SPNS3, TMEM106B, PCDH10, PGAP1, PDLIM2, EPB41L4A, ARHGAP5, GBP1, UPK3BL1, KNL1, GCH1, PKDREJ, SIX1, PIK3R6, ARMC7, LETM2, B4GALT6, BAIAP3, C6orf89, HOOK1, SPRR2A, ALDH7A1, CYP26B1, SYNE3, AK8, RAVER1, RAD50, OSM, GAS2L3, SSBP2, RBMY1B, ALAD, SSC4D, CD300A, ZNF652, CLGN, OPN3, ADGRG5, CCL23, PLEC, RAG2, ZNF493, GPER1, RNF121, KLHL3, PIK3C2B, ZNF562, RNF150, WNT11, MAN1A1, RPL36A-HNRNPH2, ARHGEF17, CDC37L1, RHOBTB3, CD3D, ZNF699, CSPG4, FDX2, KBTBD7, SOX13, TRIM67, OLFML2B, WDR6, PRG2, KBTBD6, PTPN12, TTPAL, LRATD1, ABCG1, HPGDS, TOR3A, CDC42BPA, SACK1A, IL10RA, FPR3, EVA1B, NAA80, LARP6, GALNT12, ZNF765, WWC2, ZNF273, SERPINF1, ZNF704, SPNS2, HELB, MTM1, KCTD21, STAB1, PEX2, THBS1, GPRC5C, SLC45A3, ZNF594, CALM3, NREP, ZNF155, OSGIN1, NUDT4, MCM8, LAT2, PI4K2B, PMP22, CKM, SERPINE1, RAMACL, SOCS1, TRIM23, HAUS2, LIMS4, PIGA, HAUS3, NPTX1, EDEM3, EDDM13, ARAP3, IL33R, PKN2, CYP4V2, IFITM1, GDPD1, OASL, CPEB4, PGLYRP4, TUBA8, NEDD4L, ISM1, SLC16A3, ADORA2A, BIN1, KIFC3, CDH23, GPR35, PHLDA2, MIER3, CRCP, SLC7A8, UNC5B, CPA3, ABCA1, PPP1R14C, RNASET2, DENND4C, ITGB3, CRISPLD1, USHBP1, NR4A1, FAM178B, RGMB, RGS18, SVOPL, DENND6B, MAFF, IGFL2, ZNF33B, FCGR2B, KCNJ12, PLAAT3, GIPC3, ADAM22, ZNF133, ACHE, SCAMP5, PLOD2, TRHDE, ACBD7, PAQR3, ELF3, ZNF678, SCO2, FCGR2C, SERPINB8, GAN, GPR180, PBX4, BLTP1, NPB, CHIC1, WDR5B, HCST, ZBTB1, FGF13, GALNT13, APOL4, CENPI, ZNF12, KLF10, GJA4, HOXB9, POLN, INO80D, C5AR1, ACTC1, ALS2CL, JUN, FLT3LG, ATXN7, ANKRD23, ZNF707, FBN1, TRAF3, ADCYAP1, ZNF468, LIF, TRIM59, ZNF304, SYNJ1, ARHGAP25, TMED1, CD69, GOLGA8A, PRR13, CSPG5, HID1, SHPRH, DDA1, BEX2, GARIN5A, NEIL2, HIF1A, IL6, NYAP1, FST, SIGLEC6, ZNF460, SCN9A, LGALS1, FZD7, COTL1, BTG2, DUSP6, MAPK11, GPC4, PAWR, TNS4, GAGE12C, RANBP6, GPCPD1, PRMT2IP, ZNF253, FERMT1, CYP3A5, IFIH1, MDGA1, USP38, LPXN, LGALS12, LPL, TEN1, ETV1, MS4A3, TPD52L1, AMIGO2, MAGED4B, PLAAT4, ZNF589, ISY1-RAB43, PCGF2, MIEF2, GJB5, ABHD14A-ACY1, ANGPT2, DNAAF19, CCSER1, CHST14, LRRC37B, CLEC2D, DDHD1, FAM222A, GDF1, CASS4, ZFP1, ABHD10, RHNO1, PTP4A3, ANPEP, ROPN1L, APPBP2, LYRM4, SOAT1, MAP3K13, DHCR24, PPP1R12B, GABRA2, CANT1, MCC, SLAMF9, SNURF, RNF182, ANGPTL6, CLDND1, GCSAML, FCER1G, RPL17-C18orf32, THBD, ATP10D, TDO2, SLC25A16, DCHS1, APOL1, JMJD7-PLA2G4B, SMPD1, ARRDC3, CACFD1, AGPAT4, TSPAN18, ZMAT3, PHYHIP, SPATA13, NSRP1, ST6GALNAC6, IL2RA, FBXW7, FERMT2, SOCS3, SRGAP3, TUSC3, ATP9A, LEPROT, ADPRH, DDIAS, PFKFB2, SCAI, CENPX, EFNB3, RAB44, ENDOD1, GABPA, KIT, FREM1, LST1, BIRC5, BCR, PCDHB2, TPSG1, VSIR, KCTD10, SLC2A6, RNF4, ACSL3, ALDH1A2, CARD16, MYC, ZNF467, IL13RA1, KIF5C, CMTM7, VWA5A, TRDN, ADGRB2, PRNP, COXFA4L2, TTC13, HINT3, FAM135A, SLF2, CTSW, CADPS2, OLFM1, PPAN, IL6ST, ALCAM, TMT1A, PPIL6, ZNF57, IRF5, VPS13D, SOX6, SAMD9L, NMU, ZSWIM5, SCUBE1, ZNRF1, ADRA2A, TMEM51, NFAT5, IQSEC3, CCNT2, AIF1L, ZNF322, ITGAL, PLEKHG1, SHOX2, PLCB1, CA4, RPGRIP1L, SH3RF1, PFN2, SCD, SIK1, CEP83, CAMSAP2, P2RX1, FBLL1, CD24, HBB, RGS2, SKAP2, ANKRD9, TTPA, ADAMTSL4, SORL1, RNASE1, HOXA1, CLCN5, PLA2G4B, TVP23C-CDRT4, NGFR, F2R, SEPSECS, FOS, SLC33A1, WWC3

Column: 41419_2022_5315_MOESM4_ESM.xlsx-Sheet1-NC_vs_c-Mpl-del
Caption: Supplementary Table S7
Genes (561): TESPA1, GALM, LIPT1, PMP22, RGS18, SCAMP5, HNRNPLL, LRRC8D, ATG5, ZNF778, RBMY1D, RRAD, SDC2, GCSAML, SACK1F, KLHDC7B, NR4A1, ARMH1, UBE2N, WNT11, CA4, ADAM19, APOL4, TRAF3, NEIL2, ALDH7A1, TRIM67, SNCG, ATF3, FAM222A, RSPH9, ALPK3, ATP9A, CD164, ENPP3, RGMB, CHRAC1, MYC, HYPK, TMEM106C, JUN, SYK, RNF4, MAP1S, GNA15, SLC37A1, SLC44A1, PHACTR1, KCNJ12, IL21R, SVOPL, PTPRH, CPA3, CXCR4, ABCG1, GABRA2, BIVM, GP1BB, PTPRS, MDGA1, ARAP3, DDN, SLC2A6, ARRDC3, S100A1, BCL2, ZNF439, FOXM1, GAGE12E, RAPGEF1, SUV39H2, ST8SIA5, SLC9A7, CYRIA, F2RL1, LY75-CD302, TDO2, FZD9, IFFO2, SLC29A3, SRPX, DRC4, LAMTOR1, ZNF736, COPS7B, TRIM43, IRAG1, C3AR1, STRADB, GJB5, UNC13A, ST20-MTHFS, NPIPB4, ZC3H11A, SOAT1, KIT, MAP3K13, MET, SHOC2, RNASE1, ACP5, PIGA, PANX2, CELF2, GET1-SH3BGR, MINDY4, ANPEP, EPGN, DHRS11, SPNS2, RBMY1A1, PPM1M, ACOT1, COL23A1, RAB44, NGFR, IL10RA, AGFG2, MBNL3, SPC24, FCGR2A, MANBA, TPSG1, FPR3, TMEM273, PCDHGA11, MFAP3, SPATA31H1, OSR2, ALCAM, CLDND2, FAIM, THBS1, MYEOV, LRRC8E, CBX7, LIMCH1, RUMY3, CILP, SMYD3, KRT17, PPP1R16B, LPXN, ABLIM3, AQP3, ELF3, ERCC5, RAB43, CMTM7, EPSTI1, TRDN, BEX5, ZNF233, R3HDM4, F8A3, PTPRR, LST1, ADCYAP1, CD300A, GP6, FBN1, KRIT1, CD24, CD80, BTG2, SLC45A3, ISM1, SGK3, ITGAL, LYRM4, KCNE3, P4HTM, HPGDS, CD44, ZNF699, CCR4, RBM47, TF, GLI2, NHLRC4, PRDM5, ADRA2A, SLC25A42, CYP26A1, ATP2A3, SOCS3, FOSL2, RNF150, GPCPD1, TRAF3IP3, NBPF6, RAB9A, PRNP, PYGO1, SUMO1, UNC5B, GZMA, MTNAP1, SASH3, SCUBE1, LOC102724560, VWA5A, FCER1A, SLC22A4, RNF13, UTRN, SLC16A3, GOLGA8N, TTC13, TNFRSF1B, CANT1, APOE, MLLT3, RNF114, PTPN9, LYRM1, CD3D, GLRX, ZBTB1, GATA1, ZSWIM5, FKBP14, TMSB15B, PCDHB2, LMBRD2, GALNT10, ACKR1, TIMM8B, TBC1D3D, ABHD14A-ACY1, GPR146, ACKR2, PLXNA4, PAPPA2, TBXAS1, SYTL3, SPIN3, DNM1, ZNF641, PIK3C2B, MRAP2, TSSC4, GMEB2, MEF2C, DAG1, NHLH1, TSPAN18, PABPC1L, A4GALT, TMEM51, ZMAT3, ATAD2B, CNTNAP1, FBXO3, GMEB1, MIEF2, CCSER1, PRF1, TNNI3, PRPF40B, PKP2, SLAMF7, LY6G5B, BTBD9, LTC4S, BAX, MYO7B, CCR7, MANSC1, TMBIM4, MAL, SMAP2, HBZ, PCSK9, NREP, IL33R, GJA4, NR0B1, MAOB, NPTX1, LAT2, JRK, PPP1R12B, ZNF672, MAPRE3, ZCCHC24, OLFM1, LRRC37B, FAM184A, TOR3A, SLC2A9, APOL1, RGS2, IL6, ITGB3, HR, KLF4, ASTN2, OSGIN1, ENTPD1, FSBP, MAFF, ACHE, NYAP1, ZNF28, ANGPTL6, MYADM, CFD, SPNS3, TBXA2R, F2R, THBD, CLOCK, ADAMTS14, AGPAT4, PTPRJ, KLF6, IRF9, TPSB2, SELENOF, FOXC1, FAM135A, UBE2Z, SOCS1, PRDX2, LRRC46, IL1RN, AHSP, PGRMC2, ZNF354B, RNF144B, S100P, THBS4, MRAS, SERPINE1, TOMM6, ARHGAP11A, IKZF2, SKA1, TSPY8, ANKRD49, IFIT2, HOXA1, SLC9A9, ANTXR2, GORAB, TRIM59, RBMY1B, ZSCAN2, HCN1, TSPY10, AQP1, HSPA6, ALDH1A2, BEND7, CEBPA, LGALSL, SYNE2, ENTREP3, CCL23, AURKC, PLVAP, ZAP70, WASL, CREB5, ZNF587, ALDH3B1, PPP1R14C, IKZF3, CXCL2, TMEM144, ACP3, LDAH, ZNF678, FCF1, PRR9, SSBP2, KRT7, SMIM1, LIF, FZD7, MGAT5, ACTC1, SOX6, AMIGO2, ZNF605, PDE2A, PEX11B, TNFRSF19, FCER1G, RASGRP4, GLIS2, IGFL2, LRATD1, FRMD4A, BRD10, TTPAL, LUM, PPIL6, OXSM, PABIR3, CBLN3, RHOBTB3, C19orf81, NUTM2E, TUBA8, LASP1, CD69, MDM4, CITED2, SOSTDC1, TMEM200A, PCED1B, VSIR, NDUFC2-KCTD14, GPR183, AMHR2, LARP6, DHRS3, PIK3R6, NFIC, STK4, MED12L, KCTD7, ANGPT2, CHI3L2, CRB2, IL40, CDH11, GJC2, SEMA3C, DNAJC25-GNG10, RASSF5, NKG7, TPSAB1, SIX1, LIME1, IL4R, ISY1-RAB43, AGO1, CYP26B1, DDIT3, DHCR24, PLAAT4, ZNF589, SPICE1, BIN1, GDF15, SNURF, PRG2, NUBP2, AK8, GPR85, TNFAIP2, RPEL1, YBEY, ABHD14B, ZNF7, TFEC, HIPK2, HDAC8, FOS, BIVM-ERCC5, JPH1, DCHS1, LINGO2, ZNF841, RGS6, ZNF467, PGCKA1, WSCD2, STAP1, FCGR2B, ZNF445, CTSG, EXOC3L2, TSPAN17, TBC1D19, SPTB, SYNE3, UBR7, BAD, DDIT4, SLC25A37, RAG2, EPB41L1, GIPC3, CHD5, RAB23, SACK1A, SOX4, IGSF10, CDH23, ZFPM1, ATXN7, COL12A1, LCK, BAHCC1, STC1, ZNF875, IFNAR2-IL10RB, SRGAP3, IGSF9, RTN3, TP53, ANO7, TMEM233, GPR35, DUSP6, RBPJ, SLC10A3, ZNF302, ZNF530, IL6ST, TREML2, RASSF2, CDH1, WDR6, ZNF74, IL1RAP, SOX13, PTEN, ZNF575, H4C14, MAPK14, MS4A3, TNS4, CD38, LEPROT, BBC3, RAMACL, ADAMTSL4, NALF2, PLEKHH1, VSIG1, STARD5, ZNF285, MADD, NMU, TRIQK, ARHGAP9, CNIH3, LGALS3BP, CRCP, PDP2, SESN3, SYNGR2, SPRR2A, SCD, CST7, ZNG1F, NRG2, CLDND1, TXNDC5, SHB, NAMPT, LGALS12, OSM, ADGRB2, PTGES3L-AARSD1, HAVCR2

Column: 41419_2022_5315_MOESM4_ESM.xlsx-Sheet1-Unnamed_11
Caption: Supplementary Table S7
Genes (563): NR0B1, GPR85, TF, NHLRC4, GPR183, SLAMF7, GLI2, KLHDC7B, GP6, TNFRSF1B, NEIL2, RSPH9, RAG2, GNA15, SLC45A3, LARP6, UBR7, KRIT1, UTRN, CCR4, CCL23, RAPGEF1, ATF3, ABHD14A-ACY1, ENPP3, SNCG, LY6G5B, CHRAC1, MAPK14, PKP2, GPR35, ZNF233, IGFL2, LEPROT, TRIM43, IKZF3, IL6, DRC4, DHCR24, ACHE, DNAJC25-GNG10, C3AR1, PTPN9, GLIS2, TDO2, SLC9A7, SLC22A4, KCNE3, OSM, PGRMC2, OSGIN1, SOCS1, RNF4, APOE, LRATD1, PRPF40B, PHACTR1, BEND7, FCER1A, IL33R, ANKRD49, FCGR2B, ADCYAP1, BIVM-ERCC5, AMIGO2, PTPRJ, KLF4, RBM47, TRDN, SUMO1, ELF3, TRIQK, SMYD3, ATP9A, VWA5A, HR, RBPJ, SPATA31H1, ZNF439, SOX13, MYADM, SPNS3, CBX7, ZNF778, RHOBTB3, SYK, ANPEP, RRAD, TMEM233, NPTX1, RTN3, ALDH7A1, ACP5, TSPAN17, ZNF841, CRB2, NALF2, JUN, NKG7, MADD, LIMCH1, ACP3, ARMH1, LY75-CD302, RNF150, KIT, CD164, FOXM1, NUBP2, IRAG1, PGCKA1, ZC3H11A, ARHGAP9, SUV39H2, TRIM59, LRRC8D, HOXA1, FBXO3, APOL1, ACOT1, ABHD14B, FAM222A, SSBP2, DDIT4, ISM1, IFFO2, HPGDS, MAP1S, AGFG2, BBC3, FAM184A, KLF6, F8A3, A4GALT, TXNDC5, RBMY1D, SACK1A, KRT7, CD69, SELENOF, PIK3R6, BIVM, SLC25A42, PLAAT4, LIPT1, EXOC3L2, SASH3, FOXC1, MAFF, MYC, ADRA2A, TTC13, PCSK9, THBS4, SLC2A9, MYO7B, BTG2, RGS18, AGPAT4, YBEY, ZNF354B, HSPA6, FCGR2A, GORAB, CFD, COL23A1, AMHR2, HIPK2, MED12L, SYNGR2, AURKC, GZMA, CELF2, CNIH3, ST20-MTHFS, SMIM1, CDH11, MINDY4, VSIG1, SCUBE1, TFEC, ATG5, ZNF589, LDAH, ATXN7, ATP2A3, SOCS3, C19orf81, CD44, ZNF672, STK4, ARRDC3, HDAC8, SOX6, THBD, HAVCR2, KCTD7, SYNE2, TP53, SEMA3C, CDH23, TBXA2R, LAT2, CCSER1, ZNF28, ACTC1, RPEL1, LRRC46, ZCCHC24, SPTB, GPR146, GDF15, ANTXR2, CYRIA, PEX11B, CD300A, TOR3A, TNFRSF19, PCDHGA11, BAHCC1, NMU, VSIR, SKA1, GLRX, GMEB1, ASTN2, SYTL3, ZAP70, ALDH1A2, ZNF736, MDGA1, PPM1M, TESPA1, ZNF641, AK8, LIF, IL40, CRCP, ABLIM3, NRG2, CA4, COL12A1, ZNF530, RAB23, RASSF5, PTPRS, TMEM200A, TPSAB1, PTEN, LGALSL, RUMY3, ENTPD1, ALDH3B1, LRRC37B, TSPY8, CD24, TMBIM4, STAP1, ENTREP3, MANSC1, SPICE1, COPS7B, CILP, SGK3, FZD9, SYNE3, SESN3, MEF2C, NREP, H4C14, MTNAP1, ARHGAP11A, S100A1, SERPINE1, MAPRE3, BAD, CST7, ERCC5, TMEM51, HNRNPLL, BCL2, GCSAML, SOX4, ZNF575, ATAD2B, LASP1, JRK, IL21R, ZSWIM5, CLDND1, ZBTB1, SRPX, ZMAT3, LRRC8E, FBN1, SRGAP3, ZNF699, GJA4, PMP22, ITGB3, KRT17, PIGA, LMBRD2, NHLH1, RNASE1, ZNF285, TNNI3, ACKR1, CLOCK, RGS2, CYP26B1, BIN1, TSPY10, SDC2, PCED1B, BEX5, TMSB15B, PTPRR, LIME1, SHOC2, FZD7, SHB, ZNF678, PRF1, MAL, ALPK3, SLC16A3, PDE2A, JPH1, ISY1-RAB43, TBC1D19, BORCS8-MEF2B, AQP3, IL1RAP, IFIT2, MAOB, LGALS3BP, RAB43, PRR9, SLC2A6, CTSG, DUSP6, PDP2, ZNF445, CD38, SACK1F, PRDX2, ADAM19, SPNS2, SLC9A9, F2RL1, CLDND2, SPC24, SNURF, GMEB2, FCER1G, S100P, TRIM67, LST1, FOSL2, ALCAM, RNF114, TOMM6, BTBD9, FOS, STRADB, KCNJ12, PIK3C2B, PLVAP, OLFM1, ADAMTS14, TRAF3IP3, SLC10A3, RAB9A, FAM135A, NUTM2E, MRAS, NR4A1, PANX2, FSBP, GALNT10, RGMB, PPP1R12B, GET1-SH3BGR, PCDHB2, CBLN3, FPR3, GOLGA8N, LAMTOR1, GIPC3, DDN, LPXN, MET, PTPRH, PPP1R14C, TMEM273, BRD10, IL1RN, TBXAS1, FRMD4A, CXCL2, RAB44, DCHS1, CITED2, CHD5, ARAP3, CXCR4, IGSF10, F2R, PABPC1L, ITGAL, DNM1, PTGES3L-AARSD1, R3HDM4, AGO1, FKBP14, IKZF2, STC1, SOAT1, TPSB2, HBZ, TTPAL, CNTNAP1, ANGPT2, MDM4, WASL, FAIM, ANGPTL6, IRF9, ZNF74, LUM, EPGN, ZNF587, TMEM106C, RGS6, GPCPD1, MBNL3, CD3D, PABIR3, SLC44A1, LCK, NBPF6, NGFR, SLC29A3, PPP1R16B, STARD5, RBMY1B, ABCG1, IGSF9, RBMY1A1, ANO7, PPIL6, ZNF605, ZFPM1, ACKR2, DDIT3, GALM, PALM2AKAP2, FCGR2C, ZNG1F, PRG2, CEBPA, PRNP, NFIC, TMEM144, CMTM7, SLC37A1, MRAP2, EPSTI1, SIX1, RAMACL, TNFAIP2, MAP3K13, MFAP3, TPSG1, RASSF2, MATR3, P4HTM, MYEOV, PAPPA2, TSSC4, NPIPB4, SLC25A37, GATA1, NAMPT, LGALS12, THBS1, PLXNA4, ST8SIA5, AHSP, HCN1, DHRS3, PLEKHH1, SCD, GP1BB, MS4A3, SOSTDC1, ADAMTSL4, PYGO1, WDR6, SCAMP5, ZNF7, SPRR2A, OSR2, CREB5, ZNF302, GABRA2, GJC2, MLLT3, ZNF875, PRDM5, DHRS11, ZNF467, TIMM8B, CANT1, UNC5B, WNT11, ADGRB2, MGAT5, MANBA, CYP26A1, RASGRP4, AQP1, UBE2Z, CD80, RNF13, SMAP2, CCR7, EPB41L1, LINGO2, LYRM1, IL4R, ZSCAN2, TREML2, SPIN3, NDUFC2-KCTD14, TRAF3, TSPAN18, HYPK, IL6ST, FCF1, LTC4S, NYAP1, RNF144B, TBC1D3D, BAX, TNS4, OXSM, APOL4, UBE2N, SVOPL, UNC13A, CDH1, GAGE12E, LYRM4, MIEF2, IL10RA, TUBA8, GJB5, WSCD2, CHI3L2, CPA3, DAG1

Column: 41419_2022_5315_MOESM4_ESM.xlsx-Sheet1-NC_vs_c-Mpl-del_Ara-c
Caption: Supplementary Table S7
Genes (614): NUBP2, TP53, CLVS2, MTUS1, TMEM273, AMHR2, SNCG, PTEN, SSBP2, CDH11, SCML1, RNF4, RASSF2, LAT2, PLAAT3, NR4A2, ARMCX5, MEF2C, TEX15, SACK1F, UBE2Z, GMEB2, STAG1, IGSF10, SSC4D, STAP1, FBXO3, ZNF589, FCGR2A, GSKIP, UNC13A, RXFP1, PPP1R16B, DUSP5, SLAMF9, ZNF517, ZNF678, TCF7L2, SUV39H2, ID2, DAB2, SLC10A5, SERPINB8, ZNF580, NRG2, HPGDS, OXSM, GNAO1, TSPAN10, ENPP3, FOSB, WNT11, DUSP6, HIVEP1, ELF3, SCUBE1, MAPRE3, IGFBP6, PLA2G15, LGALS12, PIGA, CCSER2, APOL1, PIK3IP1, NHLRC4, SSR1, TDO2, PPIL6, ARHGEF6, CELF2, ALCAM, SOX13, GP6, JUN, DHRS11, SESN3, ZNF583, ARAP3, CLDND2, KCNE3, NRSN2, RBMY1D, FSBP, VSIR, AHSP, RNF144B, CST7, MDGA1, GARIN5A, BIN1, RAB3D, SUOX, PIK3R6, CORO7-PAM16, AQP3, FST, FAT3, ARPP21, NR5A2, MAP4K4, CPEB4, RAB4B, RBPJ, GLI2, ZNF808, UNC5B, LMBRD2, ZFP1, TRIM67, GPR160, ITGB1BP2, ATXN7, NKX3-2, NAMPT, HAVCR2, LCN2, IRF9, PSME3, DNAAF3, WNT2B, BCL2, ADGRG6, PABIR3, CASS4, ADGRB2, MAL, ANPEP, MAP1A, RBMS2, TTLL3, CRB2, SMYD3, ABCF2-H2BK1, TRAF3IP3, FPR3, TSPAN14, MAP7D2, CILP, ZNF672, TBXAS1, ANAPC11, RAB5C, MGAT5, PGCKA1, ZNF585B, CYRIA, GDF15, PRG2, RAD54B, RELN, ADAMTSL4, SYNE2, CEP57, NBPF10, OSGIN1, CRACD, BAX, LARP6, TPSG1, RBMY1J, PCDHGC3, CBY3, CLDND1, MANSC1, KBTBD7, SPNS2, CFH, PTGES3L-AARSD1, DDIT3, PCP2, AHNAK, NRP1, IL2RB, TMEM74, ST8SIA5, PANX2, MADD, ZNF569, CD164, ACTC1, AQP1, GZMA, PARD6B, CD24, SLC45A3, LUM, MPZL3, QKI, METTL14, TNFRSF19, VAV3, SEZ6L2, CA4, EFNB3, TMEM106A, IL13RA1, LTC4S, KDR, AMIGO2, ZNF223, COL6A5, HOXB9, ANKHD1, SLC35G2, PDE2A, IQGAP2, ZBTB8A, PIK3C2B, RFX7, CALCB, DCHS1, TPD52L1, NEURL1B, CLOCK, HNRNPH2, ZNF619, GCNT1, SUMO1, ZNF133, AFF2, ZNF445, LONRF2, MAPK8IP1, MACF1, NEK1, ZNF41, HSD11B1L, PLXNA4, RGMB, PTPRJ, CCSER1, CALU, RSPH9, ACHE, ALS2CL, GATA1, TIMM8B, ZNF641, NKG7, IRAG1, SOWAHA, ST20-MTHFS, APOC1, COL23A1, CACNA2D4, KIAA1614, ITGAL, FRY, CALN1, SLAMF7, RASIP1, EIF2S3B, SYNE3, RAB3B, TNFAIP2, ATG5, CPAMD8, TBC1D19, ARFRP1, SAXO6, RUNDC3B, TMEM145, TTPA, GNS, SYNJ1, HNRNPF, NCAM2, PYGO1, QPRT, FBXO6, ZNF875, LRRC8B, ATAD3C, MINDY4, ABCB6, RTN4R, RNF144A, ALDH1A2, CSMD3, SYK, TMC5, GOLT1B, GABRA2, VPS33B, MET, ZBTB38, PEX1, PPP1R14C, TXNDC5, CFAP119, TGIF2, RAG2, CCL23, CDH23, CFHR3, RNASET2, IL21R, IGSF9, CHST14, TNS4, SELENOF, MBNL3, CDH1, CHRAC1, TRDN, NUDT13, F2RL1, NUTM2B, MYEOV, ALG11, TMEM233, CYP26A1, MTHFS, LCORL, RGS6, CYP26B1, MGST2, RPL36A-HNRNPH2, SLC25A42, TZMP1, ABHD14B, H2AC17, COTL1, PRKCE, TIFA, EEPD1, PDP2, MRPL49, ITGB3, RAB44, ACKR1, FGF12, PLVAP, STIMATE-MUSTN1, VSIG1, KCNJ12, DOCK8, ARF4, ABHD14A-ACY1, MAP3K13, CLEC2D, AK8, NR0B1, BRIP1, GLRX, CMPK2, OSR2, KCNN4, ACOT1, NYAP1, GJA4, SCAMP5, ZNF140, SENP3, ZC3H11A, DDIT4, PMM2, HAUS3, FCER1G, NKIRAS1, CMTM7, CCR4, DNAH8, SMAP2, GPSM3, EDDM13, NR4A1, SRGAP3, TSPAN18, CRCP, NPAT, PCBP4, RAPGEF2, PCED1B, CD80, MAPK14, VWA5A, MYC, TTPAL, ANKRD33B, GCKR, ZNF765, SOS1, GABRE, CENPE, HDAC8, LIN7B, FAM222A, APOE, MRAS, NEURL2, KBTBD8, PRR9, SPC24, RNF182, SLC7A8, DHRS3, KIT, TBC1D3E, CPA3, ESRP1, ARID4B, POC1B-GALNT4, GOLGA8O, ALAD, SCN9A, GLIS2, NGEF, TPM1, CNIH2, KDM2A, ZMAT3, SKA1, SMIM1, ARHGAP9, CBLL1, IQSEC3, PLCL1, LASP1, MTNAP1, ANGPT2, PCDHB2, ZNG1F, MITD1, GCSAML, PTPRH, PMP22, IL33R, DNM1, DENND6B, SLITRK1, IFFO2, ABLIM3, EPHA5, LTK, TMEM132A, FBXL12, IGFL2, IL10RA, TOR3A, HAUS2, APOL4, OLFM1, ANXA9, ADCYAP1, PCGF2, ANTXR2, GJB5, THAP2, PLAAT4, PODNL1, BHLHE40, CD38, GPR3, AGFG2, TSPAN17, AGPAT4, CACNA1D, ATP2A3, OSM, ADAMTS14, CDV3, WIPF3, ZNF497, NUDT4, GAGE12H, RRAD, TPSB2, LGR6, MISP3, GALM, SHOC2, COBLL1, BAIAP3, RADIL, CEBPA, LIF, CASP10, ABCG1, SAMD12, MAFG, IL2RA, AGMO, PRICKLE4, SLC12A4, SLC39A1, CCL2, TNFRSF1B, KHDRBS3, ACKR2, ANKRD23, STRADB, ISY1-RAB43, HES1, HCST, FOSL2, BCL2L2, JMJD4, ADAMTS4, CTSG, GABRB2, HBA1, CHD5, APOL3, TOMM6, CNFN, ZNF461, BRD10, BIVM, TMEM187, PTPRB, LIMD2, BBC3, ZNF177, MRAP2, SPRR2A, SLC2A6, ZNF354B, LRRC8D, PPM1M, FZD7, PAPPA2, IL4R, ADORA2A, RBMY1B, ZNF530, MOGS, DRC7, SIGLEC14, TRHDE, SMAD6, ADRA2A, LGALS3BP, MLLT3, CFAP298-TCP10L, GLRA3, LBX2, RAMACL, SNPH, NREP, TCEA2, MAOB, DYNLT2B, SLC22A4, RUMY3, VAMP7, HBZ, BIVM-ERCC5, PIEZO2, GIPC3, NGFR, CTNNAL1, LRATD1, PARD3B, RC3H1, TESPA1, FCGR2B, FOS, H3C4, YTHDF3, CD3D, DACH1, PLCH1, ZNF778, SLC37A1, LSM12, FERRY3, BAD, SERTAD3, RBM33, PHACTR1, GAGE1, LRRC8C, GDPD1, NMU, KHK, MAGED4, ARSG, KANSL3, MLEC, ADNP, KCNQ4, TFEC, SACK1A, FBN1, RHEX, KCTD10, ERCC5, ZNF419, DOK3, SHISA5, DDN, FCER1A, WDR6, ZNF66, TRIM23, CYB561, LCP2, GPR35, NPTX1, IL1RAP, TMEM8B, SPTB, ZNF74, TSPAN7, C19orf81, SMARCD3, TMEM200A, RNASE1, STAB1, RHOBTB3, ASTN2, RASGEF1C, ZDBF2

Column: 41419_2022_5315_MOESM4_ESM.xlsx-Sheet1-Unnamed_21
Caption: Supplementary Table S7
Genes (618): MACF1, RBPJ, RBM33, PCED1B, SAXO6, CCL2, TMEM132A, ZNF580, ARSG, IL1RAP, ARHGEF6, SYNE2, RBMY1D, CALCB, FCGR2B, HNRNPF, ARPP21, NHLRC4, ATG5, ITGAL, DNM1, CLEC2D, DHRS11, CACNA1D, VAMP7, PEX1, ZNF619, CBY3, SCN9A, TRHDE, TZMP1, RAPGEF2, LONRF2, LCORL, TXNDC5, FAT3, EPHA5, GSKIP, LASP1, LIMD2, PALM2AKAP2, CTNNAL1, WIPF3, CYB561, MYC, MADD, DCHS1, CPEB4, TMEM8B, NUBP2, SEZ6L2, SERTAD3, MGST2, FZD7, MAPRE3, RTN4R, CD24, ZNF497, PARD6B, RAB4B, COTL1, DDIT4, RUMY3, HSD11B1L, NKIRAS1, PCGF2, HAVCR2, MAP1A, KIAA1614, OSM, CASP10, ZNF585B, ACOT1, SUOX, CDV3, IQGAP2, ZBTB38, CSMD3, ISY1-RAB43, MEF2C, RNF182, APOC1, PYGO1, MTHFS, MAL, OLFM1, SMYD3, PIK3C2B, RASSF2, RAB44, NPIPB3, CHD5, ARMCX5, NPAT, OSGIN1, IGFL2, MPZL3, MAP4K4, AQP3, CLVS2, IGSF10, SSR1, F2RL1, DUSP6, UBE2Z, DOK3, RAMACL, SHOC2, SYNE3, RAB3B, FCGR2C, FAM222A, ZNF778, ZNF765, PODNL1, PLAAT4, MLEC, ANKRD33B, NR4A2, CEP57, NRP1, WDR6, SOWAHA, CMPK2, PTPRB, VSIG1, TTPA, SIGLEC14, IL2RA, FERRY3, ZNF589, EEPD1, H2AC17, CACNA2D4, SUV39H2, TSPAN14, NGEF, GATA1, SHISA5, LGALS12, SLC37A1, GPR35, PPP1R14C, ZNF66, GLRA3, WNT2B, MAPK14, BRD10, QKI, ARID4B, SRGAP3, CYP26B1, LRATD1, CD164, AHNAK, AGPAT4, UNC5B, ATP2A3, CHRAC1, ADAMTSL4, QPRT, CD80, CCL23, PLAAT3, APOL4, KANSL3, NUDT13, GNS, STAP1, GMEB2, TEX15, GPR160, SCAMP5, IFFO2, CRB2, BBC3, GAGE1, PRICKLE4, MAPK8IP1, BIN1, ELF3, ANGPT2, CELF2, SLC22A4, ZNF177, RUNDC3B, PIK3R6, GAGE12H, ZFP1, TCEA2, LTK, PTGES3L-AARSD1, RNASET2, STRADB, DNAAF3, GZMA, SLC12A4, NRSN2, FST, ZNF517, STIMATE-MUSTN1, AQP1, KIT, GABRA2, STAG1, ADGRB2, ZNF569, FOSB, GABRE, PABIR3, ACKR2, MTNAP1, NYAP1, BRIP1, MANSC1, FCER1A, HAUS2, CALN1, SUMO1, ZNF808, ARFRP1, ZNF74, YTHDF3, DENND6B, ACHE, BORCS8-MEF2B, ADCYAP1, GPR3, TSPAN10, SMAP2, ZNF354B, CMTM7, SPNS2, ACKR1, ADGRG6, FCGR2A, PLVAP, LRRC8B, LIN7B, PMP22, ANKRD23, KBTBD8, ZNG1F, ACTC1, FBXO6, GABRB2, SYK, ANXA9, SLAMF9, NR5A2, PPIL6, EIF2S3B, TPSG1, MAGED4, C19orf81, NEURL1B, MDGA1, PCP2, ADRA2A, TRDN, FPR3, KHK, CD3D, MAOB, PCDHB2, MLLT3, BAIAP3, BHLHE40, PIK3IP1, TMEM273, LIF, RNF144B, RC3H1, PSME3, SPTB, TSPAN18, ADNP, PARD3B, DYNLT2B, GCNT1, ANTXR2, FCER1G, PTPRJ, PGCKA1, STAB1, DOCK8, KBTBD7, ZNF419, FSBP, ABHD14B, TMC5, FOS, TMEM106A, ZNF672, ASTN2, OXSM, ANAPC11, SLITRK1, RADIL, PIGA, ABCG1, TSPAN7, GOLGA8O, LAT2, JUN, ANPEP, PPP1R16B, CORO7-PAM16, LARP6, TMEM187, GARIN5A, GJA4, KCNE3, IL21R, TMEM145, NUTM2B, LCP2, AHSP, SMAD6, TFEC, ZNF133, CLDND2, FRY, VPS33B, NMU, SSBP2, RSPH9, HIVEP1, CDH1, TPD52L1, PCDHGC3, CCR4, TMEM74, GDF15, NKX3-2, RAD54B, ABCF2, CEBPA, IGSF9, LMBRD2, RELN, GCKR, PRG2, NREP, DAB2, CDH11, TMEM233, ZNF530, MITD1, TBC1D3E, PTPRH, BCL2L2, FBN1, RAG2, HCST, TIMM8B, HAUS3, MAFG, TPM1, TSPAN17, BAD, PLCL1, IQSEC3, BAX, GJB5, TGIF2, RHOBTB3, HOXB9, RHEX, IL4R, SLAMF7, CASS4, COL6A5, DRC7, PMM2, MBNL3, HBZ, TNFAIP2, DDIT3, ZC3H11A, TRIM23, CENPE, CRCP, NR0B1, GIPC3, ADORA2A, NRG2, ADAMTS14, SCML1, RAB3D, RRAD, HBA1, TIFA, SLC10A5, LGALS3BP, PHACTR1, DACH1, NGFR, MRAP2, ZBTB8A, UNC13A, MAP7D2, ABHD14A-ACY1, PANX2, CFAP298-TCP10L, EDDM13, SELENOF, CYRIA, ST20-MTHFS, LCN2, ALDH1A2, MINDY4, POC1B-GALNT4, TTLL3, ZNF223, SNPH, IGFBP6, TRIM67, AK8, TNFRSF1B, PIEZO2, PDP2, ESRP1, SCUBE1, SKA1, GLIS2, GNAO1, KCNQ4, THAP2, ST8SIA5, MRAS, AMHR2, KHDRBS3, SENP3, RNF144A, CCSER1, VWA5A, IL10RA, BIVM, ZNF641, IRAG1, JMJD4, SLC45A3, ATAD3C, SPC24, GDPD1, SMARCD3, CA4, SLC2A6, TTPAL, HPGDS, CFHR3, CDH23, RNASE1, ALS2CL, AGMO, TRAF3IP3, WNT11, CRACD, RGS6, PLXNA4, ZNF678, RASGEF1C, GP6, ZNF140, AFF2, METTL14, MOGS, CNIH2, ANKHD1, ALG11, VAV3, NPTX1, KCTD10, DNAH8, ERCC5, GLRX, IL33R, SOS1, AGFG2, MRPL49, PCBP4, ZMAT3, TOR3A, KCNN4, RGMB, PPM1M, GLI2, ITGB1BP2, COL23A1, MYEOV, CILP, PRKCE, CD38, SLC35G2, APOL1, SACK1A, NR4A1, ARAP3, MGAT5, OSR2, IRF9, EFNB3, ZNF583, TNFRSF19, MISP3, SLC25A42, SSC4D, NAMPT, CTSG, LBX2, NCAM2, TOMM6, SAMD12, ATXN7, RXFP1, GALM, LGR6, NBPF10, SMIM1, RBMS2, ZNF875, AMIGO2, TMEM200A, PRR9, RAB5C, IL13RA1, ZNF445, LRRC8C, FBXL12, H3C4, PDE2A, CCSER2, TBXAS1, MAP3K13, PLA2G15, SLC39A1, RASIP1, APOL3, ZNF41, NKG7, RBMY1J, ADAMTS4, ARHGAP9, HES1, DDN, CALU, RBMY1B, GCSAML, SACK1F, CFAP119, ENPP3, KDR, RFX7, APOE, ARF4, FOSL2, RNF4, MTUS1, SPRR2A, ALAD, TCF7L2, SNCG, SERPINB8, ZDBF2, SOX13, CLOCK, TESPA1, FGF12, BIVM-ERCC5, CFH, TP53, NEK1, CYP26A1, NEURL2, VSIR, BCL2, DHRS3, ALCAM, LSM12, ITGB3, LRRC8D, ABLIM3, TBC1D19, CHST14, DUSP5, GOLT1B, ID2, CST7, HNRNPH2, RPL36A-HNRNPH2, SLC7A8, NUDT4, PLCH1, GPSM3, ZNF461, SESN3, SYNJ1, TDO2, KCNJ12, ABCB6, FBXO3, IL2RB, CNFN, CBLL1, CPA3, KDM2A, TNS4, TPSB2, LTC4S, PAPPA2, LUM, MET, CLDND1, PTEN, COBLL1, CPAMD8, HDAC8
